Gene lists read by software from the paper's tables and supplementary files (Rummagene). Names were converted to human gene symbols, whatever the organism studied; row order is not kept.

Genes (136): ACACB, ACADSB, ACAT1, ACSF2, ACSM1, ACSS1, AGPAT4, AK3, AKR1B10, AKR7A2, ALDH1L1, ALDH2, ALDH6A1, ALDH9A1, ALKBH7, BIK, BNIP3L, BOK, BOLA1, C1QBP, CA5B, CHCHD6, COQ4, COX7A1, COX7C, CPOX, CPT2, CYP27A1, DHRS7B, DLAT, DLD, DLST, DNAJC30, ENDOG, EPHX2, ETFDH, FARS2, FKBP10, FTH1, FUNDC1, GATM, GLDC, GLS2, GSR, GTPBP6, GUF1, HADHB, HINT2, HSDL2, LRPPRC, LYPLA1, LYRM7, MCRIP2, MMADHC, MPC1, MPV17, MRPL1, MRPL13, MRPL14, MRPL15, MRPL28, MRPL34, MRPL50, MRPS10, MRPS14, MRPS22, MRPS25, MRPS26, MRPS30, MRPS5, MSRB2, MTHFD1L, NAGS, NAXE, NDUFA11, NDUFA2, NDUFA3, NDUFA7, NDUFA8, NDUFB8, NDUFS7, NLN, NME3, NMNAT3, NSUN2, OMA1, OTC, OXA1L, PDE12, PDK1, PDK2, PDK4, PGS1, PIF1, PLD6, PMAIP1, PMPCB, POLB, POLG2, POLQ, POLRMT, PPTC7, PRDX6, PTGR3, PYCR2, QDPR, QRSL1, RECQL4, REXO2, RFK, RNASEH1, SDHAF4, SDR39U1, SFXN1, SFXN3, SLC25A20, SLC25A23, SLC25A27, SLC25A29, SLC25A31, SLC25A38, SLC25A4, SLC25A46, SOD1, SPHK2, SPR, STYXL1, SUPV3L1, SURF1, THEM4, TIMM13, TMEM126A, TST, UCP2, USP30, YARS2
Column: Table_2.xlsx-Sheet1-MMAB
Caption: More importantly, 137 MTGs-OS were detected to be remarkably associated with PC prognoses ( **Supplementary Table 2**)  Click here for additional data file

Genes (181): AASS, ABCD2, ACACB, ACAD8, ACADL, ACAT1, ACSF2, ACSS1, ACSS3, AGMAT, AGPAT5, AIFM2, AKR1B10, ALDH1B1, ALDH1L1, ALDH7A1, ATAD1, ATPAF2, BAK1, BIK, BNIP3, BNIP3L, CARS2, CBR3, CCDC51, CHCHD5, CMC1, COA1, COA6, COMTD1, COQ10B, COQ4, COX4I1, COX4I2, COX6A2, COX6B1, COX8A, CYP27A1, CYP27B1, D2HGDH, DARS2, DCXR, DDX28, DLAT, DMGDH, DNAJC11, DNAJC15, DNAJC19, DNAJC4, ECHS1, ENDOG, EPHX2, ETFDH, ETHE1, FKBP10, FOXRED1, FTH1, FUNDC1, FUNDC2, GATB, GATM, GFER, GLDC, GLS2, GOLPH3, GRHPR, GRPEL2, GSR, HIBADH, HINT2, HSD17B4, IARS2, IBA57, IDH3A, KMO, LAP3, MACROD1, MAOB, MCCC1, MCEE, MCRIP2, MCU, MFF, MFN1, MGME1, MGST3, MICU1, MMAB, MPV17, MRM2, MRPL14, MRPL15, MRPL2, MRPL32, MRPL38, MRPL44, MRPL46, MRPL48, MRPL50, MRPS10, MRPS18C, MRPS22, MRPS23, MRPS25, MRPS28, MRPS35, MRPS5, MSRB2, MTG1, MUL1, NAGS, NDUFA1, NDUFA10, NDUFA11, NDUFA13, NDUFA3, NDUFA5, NDUFA7, NDUFA8, NDUFA9, NDUFAF6, NDUFB5, NDUFB8, NDUFS5, NDUFS6, NDUFS7, NDUFS8, NDUFV2, NFS1, NME6, NMNAT3, OSGEPL1, OXA1L, OXCT1, PARS2, PCBD2, PDK2, PDK4, PIF1, PITRM1, PMAIP1, POLG2, PPM1K, PPTC7, PRDX4, PRELID1, PRODH2, PTCD3, RFK, RHOT2, RPIA, SDHAF4, SDR39U1, SFXN3, SLC25A10, SLC25A12, SLC25A15, SLC25A22, SLC25A27, SLC25A32, SLIRP, SOD1, SPTLC2, SSBP1, SUCLG1, TAMM41, THEM4, TIMM10, TIMM22, TIMM44, TIMM9, TOMM22, TOMM34, TRAP1, TRMT10C, TRMU, TXNRD2, UCP2, UQCC2, UQCC3, UQCRB
Column: Table_1.xlsx-Sheet1-MTRF1
Caption: MTGs-OS, 182 differentially expressed MTGs-OS were discovered using the lima program in R ( **Supplementary Table 1**)  Click here for additional data file

Genes (47): ACACB, ACAT1, ACSF2, ACSS1, ADAMTS12, AKR1B10, ALDH1L1, BIK, BNIP3L, COQ4, CYP27A1, DLAT, EPHX2, ETFDH, FTH1, GATM, GLDC, GLI3, GNAS, HMCN1, HRAS, MCRIP2, MMAB, MPV17, MRPL14, MRPL50, MRPS22, MRPS5, NDUFA3, NDUFA7, NDUFB8, NMNAT3, PDK4, PDZRN3, PIK3CA, PMAIP1, POLG2, PPTC7, PTEN, RFK, RNF43, SOD1, STAB1, SYNE2, TENM3, UCP2, ZFHX4
Column: Table_3.xlsx-Sheet1-gene
Caption: Click here for additional data file

Paper: PMC10200886
